Paper: PMC6549932
Gene lists read by software from the paper's tables and supplementary files (Rummagene). Names were converted to human gene symbols, whatever the organism studied; row order is not kept.

Column: CAS-110-1897-s008.xlsx-Table_S3-Table_S3_Predicted_miR-204-5p_target_genes
Caption: and observed miR‐204‐5p binding sites in the 3′‐UTR or ORF of 615 genes (Table **S3**)  Click here for additional data file
Genes (602): KREMEN1, DCP1A, SOWAHC, YARS1, TOX3, JAK2, MAPK1, KCNC2, PDE4A, ACADL, ZCCHC24, PHF20, LRP2, TMED7-TICAM2, NSG1, HDAC9, FTO, BNIP2, EFNA5, GUCD1, SLC16A6, ROR1, ELF2, PLEKHG3, TANC2, ZNF48, LEPROT, HSPA4L, BARX2, UMAD1, TENT5A, DDI2, ANKFY1, ARHGAP29, GET4, TMBIM1, NRARP, NABP1, GABRB3, EIF1, HMX1, TFAP2A, ARL8B, SOX11, AIP, DLG5, SLC39A14, ZNF462, SPRY3, VAPB, HSPH1, BNC2, NAV1, PRPF38B, WNT4, PCYT1B, CAPRIN1, TNFRSF8, CREB1, ANKRD13C, FBXO45, SLC38A9, NGDN, MYO1C, TLR6, FBN2, SIN3A, TRPS1, ZBTB20, ARHGAP30, KCNA1, KHDRBS1, SEC22C, BTBD7, NXF1, SLC43A1, ANKH, INPP4A, HOOK3, CAMK2D, TRIM44, TMEM164, EIF4EBP2, FAM168B, GDNF, SCOC, NOS1AP, IL1RAPL1, DNM2, RAP1GAP2, NRG3, CASTOR2, MMAA, SASS6, TFEC, NCKAP1L, KLHL13, CASP9, TIGAR, OGT, SRP19, SP6, KCND3, RORB, NIPBL, EDEM1, VWA8, VAX2, ZFP62, DCC, DTX4, CSRNP2, CCSER1, SMAD6, FAT3, WNK1, RAB22A, ATP8B1, SGCZ, PRMT6, NFATC3, ATXN1, ANGPT1, SATB2, CTNNBIP1, ACSL4, LRRC55, KCNK5, UFD1, RHOBTB3, PHOX2B, DTX1, TLK1, AGBL4, PRKCI, FHIP1B, SFMBT2, EEF2KMT, ZNF423, FAM86B1, BCL11B, NOVA1, AKAP1, RSPO3, PPARGC1A, MAPRE2, RABGAP1L, CPE, ARID3B, RREB1, AP5M1, SYNCRIP, TPPP, TUT4, SLC5A1, MYO10, ZBTB7C, SACK1F, TRAM2, ISL2, BRD4, ESR2, EXOC6B, ALPL, PRR15L, AP2A2, TPT1, SPARC, ATF2, NDRG3, MALL, HAUS5, NPAS3, CD180, FARP1, CCDC59, SH3PXD2A, SOX14, NOTCH2, FBXW7, FAM107B, PLXNA2, FBXO41, NFIC, ARHGEF33, CCDC6, CDX2, GXYLT2, GRIN2B, PHLPP2, ARX, TG, SLC25A35, ERBIN, CCPG1, CORO1C, GATD3, IGFBP5, ARHGAP5, TOMM70, NFIA, ZNRF1, MLXIP, GRAMD1B, SCN4A, CRKL, OSTF1, KLF3, RIMKLA, DENR, RPS6KC1, GMEB1, RIN3, GNAQ, TMEM181, PPTC7, FOXC1, RSRC2, BCL2L2, ARL5B, RTKN2, CCDC120, YIPF6, PHF19, MGAT3, TGFBR1, CAMK1, HCAR3, BHLHE22, DEDD2, SSR3, SSBP3, IRF6, ZFHX4, XKR7, HAPSTR1, DNAAF9, ADARB2, FOXK2, PTPRD, DR1, COX5A, PIGV, TRIM71, ARRB1, YWHAZ, EZR, SLC25A24, ZNF335, RNF157, DVL3, PPM1K, TICAM2, ZNF148, BIRC6, FHL5, TUB, SSRP1, DYNC1LI2, UNC5B, DCAF8, TAF5L, NBEA, UTP4, TMEM255A, SLC17A7, RELT, ADAMTS9, PRXL2C, CELSR3, PPP1R9A, BCL2, GRAMD4, INSM1, GPT2, DNMBP, FAM117B, UBA2, HELZ, EPHB2, DRAP1, NMT1, BRPF3, NCOA7, MAFG, CLIP4, NEXMIF, SLF2, ZNF23, RHOBTB1, GTPBP2, RSPO4, SLC4A8, NRP1, MIER3, MOCS2, RANBP2, LCOR, SLC43A2, MMGT1, SCML2, PPP6C, GCNT2, ANXA11, LRRC8D, GMPS, ATP2B1, TRIM41, SGPL1, CTDSPL2, FLT3, MLLT3, SPRED1, NKRF, ARCN1, LRP8, POU3F2, DNAJB1, WDFY2, GGA2, ARAP2, OPCML, RICTOR, SLITRK4, LRRC8C, PSME1, SMC2, THBS2, TMEM64, NR3C1, ETV3, TTC28, PCGF3, JARID2, POLR2F, EPHA5, KANSL2, CHN2, SFXN2, VHL, EPHA7, FKBP15, RNF24, P2RX7, ELAPOR2, MYO18A, CLCN5, SF3B1, MCCD1, GPM6A, MEIS1, CIAO1, ITGA11, FRS2, MAP3K3, PIP4K2B, GSPT1, GPBP1L1, ARL5A, HAPLN1, MRPL35, LSAMP, SGIP1, ST7, DPF1, STX12, SPRYD7, IRF2BP2, BCAP29, SOX4, LRRC58, MARCHF3, CAPN14, SLC25A21, UBE2R2, NBR1, RHOT1, KCTD20, RCOR1, NEK6, LRRC40, FUBP3, METAP1, MIDEAS, PAK3, THSD4, SIM1, PIK3CB, FBXO9, IL6R, BMP2, FNIP1, LARP4B, HMGCR, ZNF660, ARL4C, HGF, AGO3, PLAA, INO80D, SOCS7, PRR11, ESRRG, SDHAF1, ADCY6, PTGFRN, BMAL2, FZD8, GPR50, NFAT5, DPYSL3, DMTF1, AP1S1, ANGPTL2, KXD1, SCO1, RUNX1T1, FGF20, RBM24, HMGA2, DESI1, ZNF282, MTMR6, MBD5, CDH2, CDYL2, BICC1, CPEB4, PPP3R1, WEE1, EFNB3, BZW1, DYNLL1, ELMOD3, TGOLN2, TNRC6B, ZC3H8, PTGR3, FANCB, ZC3H4, RALGPS2, MPZ, DTD2, CSRNP3, SNX18, MTMR7, PTPRG, P3H2, HCAR2, BLOC1S5, CDH11, MBNL1, SLC35B3, MAP1B, ELAVL3, SEPTIN11, NEUROG2, SEC61A2, PLXDC2, ESR1, KHDRBS3, ABRAXAS2, NRBF2, SMIM14, SMIM13, PIK3C2B, ISM1, DLG1, IGSF3, MON2, CCNT2, ARHGAP10, SIRT1, SMARCA5, DNAL1, BCL9, CCDC40, RAB1A, DGKG, JRKL, DNAJC13, DBH, FAM76A, HSD17B2, TPRG1L, TMOD3, CIMAP1D, BMPR1A, RAP2C, P4HB, CHD5, HNRNPA2B1, LGR4, MANEAL, RPRD2, FJX1, FRAS1, CDK13, MSL2, RERE, PALM2AKAP2, UBP1, IGF2BP3, BAZ2A, TRPC5, COX15, RAB14, DDX4, PRDM6, GPRC5B, GDF7, IPO8, SLC39A11, LRMDA, PRRX1, XPO4, ZDHHC14, MEIS2, TMEM178B, REEP1, AGAP2, QTMAN, WDFY3, KMT2D, ARHGAP26, COL5A3, DDRGK1, RRM2, ELAVL4, HSPA13, TFAM, SPOP, RAB33B, LIN28A, SPCS1, NYAP2, GABBR2, BCL9L, ATG7, SDHD, DCAF16, HOXC8, ZNF654, ERGIC1, CACNA1C, SCRT2, SHC1, ZNF521, PRRG1, CUL4B, ZNRF3, GAPVD1, AGO1, ATXN7L1, XRN1, UBE2H, TAOK1, SRPK2, NR4A2, HELLS, CHP1, POFUT4, EBF2, NCEH1, LNPEP, MBTPS2, CHST9, ANKRD13A, RASSF5, RBM7, SAMD12, NR3C2, SLC4A4, PTGIS, RNF217, SORT1, SDHAF4, DYNLL2, HASPIN, TET2, TCF7L1, SMOC1, CTH, CNTNAP2, ALDH6A1, LMOD3, RAB10, MYT1L, MCC, CAMK1D, AAK1, ZEB1, EAF1, ZBTB7A, HGSNAT, TTYH1, MBD1, KLF12, SYNJ2BP, LIPH, DNAJB4, NUAK1
